Source: Rummagene, which extracts columns of genes from supplementary tables. Genes are given as human symbols even where the study used another organism, and not in the table's order.

Genes (65): DAB1 AIFM3 FOXC1 GEN1 GDF6 ZMYM2 EYA1 GREB1L GFRA1 CRELD2 FRAS1 CHRM3 CHRNA3 FOXA2 TBC1D1 PAX2 HNF1B PLS3 UMOD REN MUC1 PBX1 KIF4A BNC2 AGT ACE SALL1 DSTYK ITGA8 AGTR1 UPK3A NRIP1 ITGA10 VWA2 FGF20 WNT9B GRIP1 SOX17 SIX2 TBX18 FREM1 FOXA3 SLIT2 HPSE2 GATA3 RET HOXA11 WNT4 COL4A1 FOXL2 TBX6 SLC20A1 ROBO2 FREM2 CHD1L FOXP1 CRKL SIX5 TRAP1 ZNG1A SON TNXB LRIG2 BMP4 SRGAP1
Column: fmed-11-1384676.nxml-Table_1-Gene

Paper: PMC11284074
